Gene lists read by software from the paper's tables and supplementary files (Rummagene). Names were converted to human gene symbols, whatever the organism studied; row order is not kept.

Genes (990): AAMP, ABCC10, ABCD4, ABCF1, ABCF2, ABHD10, ABHD11, ABHD4, ACAA1, ACAD8, ACP1, ACSL3, ACTN4, ACYP2, ADAM15, ADAM19, ADGRE5, ADIPOR1, ADIPOR2, ADK, ADRM1, AFTPH, AGAP2, AGAP3, AGTPBP1, AHCTF1, AKAP12, AKNA, AKT2, ALG2, ALKBH2, ALKBH6, ANAPC16, ANKRD10, ANKRD11, ANKRD13D, ANKRD49, ANKS6, ANKZF1, ANXA5, ANXA7, AP1G2, AP3S2, APLP2, APP, APTX, ARAP1, ARFGAP2, ARFIP1, ARFRP1, ARGLU1, ARHGAP15, ARHGEF1, ARHGEF2, ARHGEF7, ARID5A, ARL1, ARL16, ARMC2, ARPC2, ARRDC1, ASAP1, ASCC3, ASNS, ATF3, ATG10, ATG16L1, ATG16L2, ATG4D, ATG9A, ATOSA, ATP13A2, ATP13A3, ATRIP, ATXN1, ATXN2L, BAHD1, BAP1, BAZ1A, BAZ2A, BBX, BCCIP, BCL2L11, BCLAF1, BCORL1, BCR, BCS1L, BIN1, BLNK, BLTP2, BRAT1, BRD9, BRF1, BRPF1, BTBD1, BYSL, C14orf93, C1orf159, C1orf50, CAD, CALCOCO1, CAPN12, CAPRIN2, CARD16, CARM1, CARS1, CASC3, CASP10, CAST, CBX3, CC2D1B, CCDC159, CCDC25, CCDC57, CCDC85C, CCDC88B, CCDC88C, CCDC90B, CCM2, CCNDBP1, CCNL1, CCNL2, CCNQ, CCNT2, CCT4, CD300A, CD44, CD46, CD79B, CDK10, CDK11B, CDK14, CDK4, CDK5RAP2, CENPT, CENPU, CEP170, CEP85L, CERS2, CERS5, CES2, CFAP410, CHD8, CHMP7, CHORDC1, CHTOP, CHUK, CIAO3, CIRBP, CLASP1, CLASRP, CLDND1, CLINT1, CLK1, CLK2, CLK4, CLN3, CLPTM1L, CMSS1, CNIH1, CNOT1, CNTRL, CNTROB, COA1, COASY, COBLL1, COG7, COPA, COX15, COX18, COX20, CPEB4, CRACR2B, CREBZF, CREM, CSAD, CSNK1A1, CSNK1E, CTC1, CTSH, CTU2, CUL2, CUL9, CXXC1, CYRIA, CYTH1, D2HGDH, DALRD3, DAZAP1, DBF4, DCAF1, DCAF6, DCAF8, DCUN1D2, DDHD1, DDX39B, DDX47, DDX59, DEDD, DEF8, DENND1B, DENND4B, DERL3, DGAT1, DGKZ, DGLUCY, DGUOK, DHRS13, DHX34, DIP2A, DLG1, DNAAF5, DNAJC1, DNAJC19, DNM1L, DNM2, DNPEP, DOCK2, DPH5, DPH7, DPP7, DST, DUSP22, DUSP5, DUT, DVL1, DYRK1A, DZIP3, EAF1, EAF2, EEF1D, EEIG1, EFCAB14, EGLN1, EGLN2, EIF2B5, EIF3B, EIF3G, EIF4A2, EIF4E2, EIF5A, EIF6, ELAC1, ELAC2, ELK3, ELL2, ELMO2, ELMOD3, ELOVL1, ELP6, EML2, EML3, ENGASE, ENO2, ENTPD6, ENTR1, EPS15L1, ERBIN, ERC1, ESR1, ESYT1, ESYT2, ETV6, EWSR1, EXOC2, EXOC3, EXOSC8, FAIM, FAM120A, FAM120B, FAM193B, FAM219A, FAM221A, FAM3C, FAM53C, FARP2, FASTK, FASTKD4, FBXO4, FBXO7, FBXW5, FDPS, FLAD1, FLNA, FLYWCH1, FMNL1, FNBP4, FOXK2, FOXN2, FRS2, FUS, FYRD1, FZD6, GAK, GALT, GAPVD1, GARRE1, GART, GATAD2A, GBA2, GCC2, GCN1, GET4, GFM1, GGCX, GGNBP2, GIT2, GLCCI1, GLI4, GLMP, GNL2, GOLGA2, GOLGB1, GORASP1, GPBP1, GPBP1L1, GPN3, GPR137, GRINA, GRK6, GSAP, GSDMB, GTPBP1, GUK1, HAUS5, HCFC1, HDAC10, HDAC5, HDAC7, HDAC9, HDLBP, HECTD3, HERC1, HEXA, HGS, HIPK1, HIRA, HM13, HMGN1, HMGXB3, HNRNPD, HNRNPH3, HOMER3, HP1BP3, HRAS, HSCB, HSF1, HSPA9, HUWE1, HYI, ID1, IDE, IDH3A, IFI16, IFI27, IFRD2, IFT27, IGLL5, IKBKB, IKZF1, IKZF3, IL15RA, IL5RA, IL6ST, ILF3, INCENP, ING4, INO80E, INPP5K, INPPL1, INSIG1, INTS13, INTS3, INTS6, IRF3, IRF4, IRF9, ISCA1, ISYNA1, ITIH4, IVNS1ABP, IZUMO4, JAG1, JMJD7-PLA2G4B, KANK1, KANK2, KANSL2, KAT6B, KDM4C, KHDC4, KIAA0319L, KIAA1217, KIF9, KLC1, KLF2, KLHL12, KLHL24, KMT2A, KMT2D, KMT2E, KMT5B, KRIT1, KYAT3, LAMP2, LAMTOR5, LARP1B, LENG8, LETMD1, LIG3, LIN7B, LLGL2, LMF1, LONP1, LPCAT4, LRCH4, LRRFIP2, LSM14A, LSR, LTAP1, LUC7L2, LUC7L3, LY9, LZTFL1, M6PR, MACROH2A1, MAD1L1, MADD, MAGOH, MAN2A2, MAN2C1, MAP2K7, MAP3K8, MAPKAP1, MARCHF6, MARF1, MAST2, MAT2B, MAU2, MAX, MBD1, MBNL1, MBTPS1, MDC1, MED30, MED31, MEF2A, MEF2C, MEI1, MEN1, METTL17, METTL25B, METTL3, MFF, MFSD1, MGAT1, MICALL1, MIDEAS, MIEF1, MINDY3, MINK1, MIOS, MKKS, MLX, MMS19, MNMIP1, MON1B, MORF4L2, MOV10, MPHOSPH9, MPI, MPPE1, MPV17, MPZL1, MRPL2, MRPL32, MRPL49, MRPL55, MRTFA, MTERF4, MTG1, MTHFD1L, MTIF3, MTNAP1, MTOR, MTX2, MVB12A, MVD, MX1, MXRA8, MYO5A, MYO9B, NAA20, NABP1, NACA, NAGK, NAP1L4, NARS1, NBPF9, NCF4, NCOA7, NCOR2, NDUFS2, NECAB3, NEDD4L, NEK4, NELFCD, NFATC1, NGDN, NGLY1, NHERF1, NID2, NIN, NIPA1, NKTR, NLRP1, NME6, NMRK1, NOC4L, NOL8, NOP16, NOP56, NPLOC4, NR1H2, NR2C2AP, NR4A1, NSD2, NT5C3A, NUBP2, NUDCD3, NUDT17, NUP155, NUP188, OCIAD2, OGDH, OGFOD2, ORMDL1, OS9, OSBPL3, OSBPL9, OSGEP, OXR1, P2RX4, P2RY10, P4HTM, PABIR2, PABPC4, PAN2, PANK4, PAOX, PAQR6, PARP2, PCIF1, PCNX4, PCYT1A, PDCD4, PDE8A, PELI1, PER1, PEX14, PEX19, PEX26, PFAS, PFDN5, PFKL, PFKM, PGAP3, PHF1, PHF11, PHF20L1, PHF21A, PHKG2, PHYKPL, PIDD1, PIGG, PIGO, PIGX, PILRB, PIN4, PIP5K1A, PIP5K1C, PITRM1, PKD1, PLCG1, PLD3, PLEKHM1, PLK3, PLSCR1, PMS1, PMS2, PNPLA6, POC1B, POFUT2, POLG, POLL, POLR1H, PORCN, POU2F2, PPCDC, PPFIA1, PPFIA3, PPFIBP2, PPHLN1, PPIE, PPIL3, PPM1K, PPP1R12A, PPP1R12C, PPP1R13B, PPP1R35, PPP1R7, PPP2R1B, PPP2R2D, PPP2R3C, PPP2R5C, PPRC1, PQBP1, PRDM2, PRKAG1, PRKAR1A, PRKCD, PRP4K, PRPF31, PRPF40A, PRR14, PRRC2A, PRRC2B, PRXL2C, PSMB9, PSMD13, PSMD5, PSME2, PTBP1, PTBP3, PTCD3, PTK2B, PTMA, PTPN6, PTS, PUM1, PUM2, PYROXD1, RAB24, RAB28, RAB30, RAB5IF, RAB6A, RAB8B, RABGEF1, RABGGTB, RAI1, RALGDS, RALGPS1, RALY, RANBP3, RAP1B, RAPGEF2, RARA, RASSF7, RBM10, RBM25, RBM33, RBM39, RBM5, RBM6, RBMS1, RCBTB2, RCOR3, RCSD1, RELL2, RELT, REPIN1, RESF1, RETSAT, REV3L, REXO1, RFT1, RFX1, RGS3, RHOF, RHOT2, RIC1, RLIG1, RMDN1, RMP64, RNF123, RNF14, RNF145, RNF169, RNF181, RNF213, RNF216, RNF34, RNF38, RNF41, RNH1, RPL18A, RPL21, RPL9, RPLP0, RPP30, RPS15, RPS24, RPS6KA1, RPS6KL1, RPS7, RRAS, RREB1, RSRC2, RTN3, RUVBL1, RWDD1, RXRB, RYK, SAP130, SAP30BP, SAP30L, SAR1A, SAT1, SCAF11, SCAMP3, SCAMP5, SCART1, SCD, SCYL2, SDHAF2, SEC22C, SEC24B, SEC61A1, SECISBP2, SENP5, SENP7, SERGEF, SFI1, SGSM2, SH2D3A, SHC1, SIPA1L1, SIRAL2, SIRT5, SKP1, SLAMF1, SLAMF7, SLC12A4, SLC12A6, SLC25A10, SLC25A19, SLC25A22, SLC25A26, SLC26A6, SLC2A11, SLC30A5, SLC35A3, SLC43A2, SLC47A1, SLC5A6, SLC66A2, SLC71A1, SLC75A1, SLTM, SLX9, SMAD5, SMARCA2, SMARCB1, SMARCD1, SMC4, SMG6, SMIM7, SNAP23, SNAP47, SNAPC3, SNRNP70, SNRPE, SNW1, SOD2, SON, SOS1, SP140L, SPAG4, SPCS2, SPNS1, SPOPL, SRC, SREK1, SREK1IP1, SRPK1, SRSF11, SRSF4, SRSF7, SSBP1, SSBP4, SSR1, ST3GAL5, ST3GAL6, ST6GAL1, STAG1, STAT2, STAU1, STIM1, STK11IP, STK16, STK26, STK3, STK36, STK4, STK40, STRN3, STX16, SUCO, SUGT1, SUN1, SUN2, SUPT20H, SWI5, SYNJ2, TAF1D, TAF2, TAF5L, TAP1, TAPT1, TARS2, TARS3, TBC1D14, TBC1D17, TBC1D22B, TBCEL, TBP, TCERG1, TCOF1, TDP1, TENT2, TERF2, TESK2, TEX10, TFPT, THAP7, THOC2, THUMPD2, TIA1, TIAL1, TINF2, TK2, TLK2, TM2D3, TMC6, TMEM106C, TMEM108, TMEM126B, TMEM131, TMEM156, TMEM183A, TMEM192, TMEM259, TMEM268, TMEM39A, TMEM41B, TMEM43, TMEM87B, TMEM91, TMEM9B, TMUB2, TNFRSF13B, TNFRSF14, TNIP1, TNIP2, TNRC6A, TONSL, TOP1, TOP1MT, TOP3B, TOR1AIP1, TOR1AIP2, TPRA1, TRA2A, TRAPPC10, TRAPPC2L, TRAPPC4, TREX2, TRIM22, TRIM26, TRIM4, TRIM8, TRPV2, TSEN54, TSG101, TSPYL2, TTC31, TTF1, TTI1, TTLL3, TTLL7, TUBGCP6, TXNDC17, TXNRD2, U2AF1L4, U2SURP, UBA3, UBAP2, UBE2F, UBE2G2, UBE2J2, UBE2K, UBE2Q1, UBE2Q2, UBE3A, UBE3B, UBP1, UBR4, UBR5, UBXN11, UCKL1, UFD1, UHRF2, UNC45A, UNC50, UNK, UNKL, UPF2, UPF3A, URB1, URGCP, URI1, USF1, USP10, USP33, USP8, UTP18, UTP4, VARS2, VDAC2, VPS13D, VPS35L, VPS9D1, WARS1, WBP1, WDR18, WDR19, WDR24, WDR41, WDR55, WDR73, WDR74, WDR83, WDR90, WIPF1, WIPI2, WRAP73, WSB1, WTAP, XBP1, XPNPEP1, XPO1, YDJC, YIPF1, YJU2B, YPEL5, YWHAZ, YY1AP1, ZBP1, ZBTB38, ZBTB43, ZC3H11A, ZC3H14, ZC3H18, ZC3H6, ZC3H7A, ZCCHC17, ZCCHC9, ZDHHC13, ZDHHC5, ZDHHC6, ZFAND2B, ZFAND6, ZFC3H1, ZGPAT, ZMYND11, ZNF106, ZNF148, ZNF195, ZNF276, ZNF346, ZNF446, ZNF530, ZNF561, ZNF653, ZNF655, ZNF664, ZNF714, ZNF92, ZSCAN25, ZXDC
Column: 41408_2022_759_MOESM9_ESM.xls-Trisomy5-geneSYM
Caption: events were common to all MM subtypes (Fig. 1F, Supplementary Fig. 3, Supplementary Table **2**)  Supplementary Table 2

Genes (878): AAMP, ABCC10, ABCD4, ABCF1, ABCF2, ABCF3, ABHD11, ABHD4, ACAA1, ACAD9, ACBD4, ACP1, ACSL3, ACTN4, ADAM15, ADAM19, ADGRE5, ADIPOR1, ADIPOR2, ADRM1, AFTPH, AGAP2, AGAP3, AGTPBP1, AK2, AKAP12, AKNA, ALG2, ALKBH2, AMPD2, ANAPC16, ANKMY1, ANKRD10, ANKRD11, ANKRD13D, ANKRD17, ANKS6, ANKZF1, ANXA5, ANXA7, AP1G2, AP3S2, APLP2, APP, APTX, AQP3, ARAP1, ARFRP1, ARGLU1, ARHGEF1, ARHGEF2, ARHGEF7, ARL1, ARL16, ARMC2, ARPC2, ARRDC1, ARRDC3, ASNS, ATF3, ATG16L1, ATG16L2, ATG4D, ATG9A, ATOSA, ATP13A2, ATP13A3, ATRIP, ATXN1, ATXN2L, BACH2, BAHD1, BAP1, BAZ1A, BAZ2A, BBX, BCAP29, BCCIP, BCL2L11, BCLAF1, BCR, BCS1L, BIRC5, BLNK, BLTP2, BRAT1, BRF1, BRPF1, BTBD1, C14orf93, C16orf86, C1orf50, C9orf85, CALCOCO1, CALCOCO2, CAPRIN2, CARS1, CASP10, CAST, CC2D1B, CCDC159, CCDC174, CCDC25, CCDC57, CCDC90B, CCM2, CCNDBP1, CCNL1, CCNL2, CCNQ, CCNT2, CD300A, CD46, CD79B, CDK10, CDK11A, CDK11B, CDK14, CDK5RAP1, CENPT, CENPU, CEP170, CERS2, CERS5, CES2, CHD8, CHMP7, CHTOP, CIAO3, CIRBP, CLASP1, CLASRP, CLDND1, CLK1, CLK4, CLMN, CLN3, CLPB, CLPTM1L, CMSS1, CNIH1, CNOT1, CNTRL, CNTROB, COASY, COG7, COPA, COQ8B, COX15, COX18, COX20, CPEB4, CPNE1, CRACR2B, CREBZF, CREM, CRTC1, CSAD, CSNK1E, CTC1, CTU2, CUL2, CUL9, CXXC1, CYRIB, CYTH1, D2HGDH, DALRD3, DBF4, DCAF1, DCAF8, DCUN1D2, DDX11, DDX39B, DDX47, DDX51, DDX55, DDX59, DEDD, DEF8, DENND1B, DENND4B, DGKA, DGKZ, DGUOK, DHRS13, DHX34, DIP2A, DLG1, DNAAF5, DNAJC1, DNAJC15, DNAJC16, DNAJC19, DNM2, DNPEP, DPH5, DPH7, DPP7, DST, DUSP5, DUT, DVL1, DYNC1LI1, DYRK1A, EAF1, EAF2, EEF1D, EEIG1, EFCAB14, EGLN1, EGLN2, EIF2B5, EIF3B, EIF3G, EIF4A2, EIF4E, EIF4E2, EIF4E3, EIF5A, EIF6, ELAC1, ELAC2, ELK3, ELL2, ELMO2, ELMOD3, ELOVL1, ELP6, EML2, EML3, ENGASE, ENO2, ENTPD6, ENTR1, EPHX2, EPS15L1, ERBIN, ESR1, ESYT1, ETV6, EWSR1, EXOSC8, FAM120B, FAM193B, FAM219A, FAM221A, FAM3C, FAM53C, FASTK, FBXO4, FBXO7, FDPS, FLAD1, FLNA, FLYWCH1, FMNL1, FNBP4, FOXK2, FOXN2, FRS2, FUS, FYRD1, FZD6, GAK, GALT, GAPVD1, GARRE1, GART, GATAD2A, GBA2, GCN1, GET4, GFM1, GGCX, GGNBP2, GIT2, GLCCI1, GLI4, GLMP, GLRX3, GNL2, GOLGA2, GOLGB1, GORASP1, GPBP1, GPBP1L1, GPN3, GRINA, GSAP, GTPBP1, GUK1, HAUS5, HCFC1, HDAC10, HDAC5, HDAC7, HDAC9, HDLBP, HECTD3, HERC1, HGS, HIPK1, HIRA, HM13, HMGN1, HMGXB3, HNRNPH3, HOMER3, HRAS, HSCB, HSF1, HSPA9, HUWE1, HYI, IARS1, ID1, IDE, IDH3A, IFI16, IFI27, IFRD2, IFT27, IGLL5, IKBKB, IKZF1, IKZF3, IL12A, IL15RA, IL6ST, ILF3, INCENP, ING4, INO80E, INPP5K, INPPL1, INTS13, INTS3, INTS6, IRF3, IRF4, IRF9, ISCA1, ISYNA1, ITIH4, IVNS1ABP, IZUMO4, JAG1, JMJD7-PLA2G4B, KANK1, KANK2, KANSL2, KAT6B, KBTBD8, KDM4B, KDM4C, KHDC4, KIAA0319L, KIAA1217, KIF19, KIF9, KLC1, KLF2, KLHL24, KMT2A, KMT2D, KMT2E, KMT5B, KRIT1, KYAT3, LAMP2, LAMTOR5, LARP1B, LENG8, LETMD1, LIN7B, LLGL2, LMF1, LPCAT4, LRCH4, LSM14A, LTAP1, LUC7L2, LUC7L3, LY6G5C, LY9, LZTFL1, M6PR, MACROH2A1, MAD1L1, MAGOH, MAN2A2, MAN2C1, MAP2K7, MAP3K8, MARCHF6, MARF1, MAST2, MAT2B, MAX, MBD1, MBNL1, MBTPS1, MCM7, MED30, MED31, MEF2A, MEF2C, MEI1, MEN1, METTL25B, METTL3, MFF, MFSD1, MGAT1, MICALL1, MIDEAS, MIEF1, MIOS, MKKS, MLX, MMS19, MNMIP1, MON1B, MORF4L2, MOV10, MPHOSPH9, MPI, MPPE1, MPV17, MPZL1, MRPL2, MRPL32, MRPL49, MRPL55, MRTFA, MTERF4, MTG1, MTHFD1L, MTIF3, MTMR1, MTOR, MVB12A, MVD, MX1, MXRA8, MYO5A, MYO9B, NAA20, NABP1, NACA, NAGK, NAP1L4, NARS1, NAT9, NBPF9, NCF4, NCOA7, NCOR2, NDUFAF6, NDUFS2, NDUFS4, NECAB3, NEDD4L, NEIL1, NEK4, NFATC1, NFKB1, NGLY1, NHERF1, NID2, NIN, NKTR, NLRP1, NME6, NMRK1, NOC4L, NOL8, NPLOC4, NR1H2, NR2C2AP, NR4A1, NSUN2, NT5C, NT5C3A, NUBP2, NUDCD3, NUDT17, NUP155, NUP188, OCIAD2, OGFOD2, ORMDL1, OS9, OSBPL9, OSGEP, OXR1, P2RY10, P4HTM, PABIR2, PABPC4, PAN2, PANK4, PAOX, PAQR6, PARP2, PCIF1, PCNX4, PCYT1A, PDCD4, PER1, PEX14, PEX19, PEX26, PFAS, PFDN5, PFKL, PGAP3, PHF11, PHF14, PHF20, PHF20L1, PHKG2, PHYKPL, PIDD1, PIGG, PIGO, PIGX, PILRA, PILRB, PIN4, PIP5K1A, PIP5K1C, PITRM1, PKD1, PLCG1, PLD3, PLSCR1, PMS2, PNPLA6, POFUT2, POLG, POLL, POLR1H, PORCN, POU2F2, PPCDC, PPFIA1, PPHLN1, PPIE, PPIH, PPIL3, PPM1K, PPP1R12A, PPP1R12C, PPP1R13B, PPP1R35, PPP1R7, PPP2R2D, PPP2R3C, PPP2R5C, PPP4R2, PPRC1, PQBP1, PRDM2, PRKAG1, PRKAR1A, PRMT7, PRP4K, PRPF31, PRPF40A, PRRC2A, PRRC2B, PRXL2C, PSD4, PSMB9, PSMC1, PSMD13, PSMD5, PTCD3, PTK2B, PTMA, PTS, PUM1, PUM2, PYROXD1, RAB24, RAB28, RAB30, RAB35, RAB5IF, RAB6A, RABGEF1, RABGGTB, RAI1, RALGDS, RALGPS1, RANBP3, RAP1B, RARA, RASSF7, RBM10, RBM25, RBM33, RBM39, RBM5, RBM6, RCBTB2, RCOR3, RCSD1, REPIN1, RESF1, RETSAT, REV3L, RFX1, RHBDF2, RHOF, RIC1, RLIG1, RMDN1, RMP64, RNF123, RNF135, RNF14, RNF145, RNF216, RNF34, RNF38, RNH1, RPL18A, RPL21, RPL9, RPLP0, RPP30, RPS15, RPS24, RPS7, RREB1, RRP12, RSRC2, RTN3, RUVBL1, RWDD1, RYK, SAP30BP, SAR1A, SAT1, SCAF11, SCAMP3, SCAMP5, SCART1, SCMH1, SCYL2, SEC14L1, SEC22C, SEC24B, SECISBP2, SELENOI, SENP5, SENP7, SGSM2, SH2D3A, SIRAL2, SIRT5, SKP1, SLAMF1, SLAMF7, SLC12A4, SLC12A6, SLC20A1, SLC25A22, SLC25A26, SLC26A6, SLC33A1, SLC35A3, SLC43A2, SLC5A6, SLC66A2, SLC71A1, SLC75A1, SLX9, SMARCB1, SMARCC2, SMARCD1, SMC4, SMG6, SMIM7, SNAP23, SNAP47, SNAPC3, SNRNP70, SNRPE, SNW1, SOD2, SON, SOS1, SP140L, SPAG4, SPCS2, SPNS1, SPOPL, SREK1, SRP9, SRSF11, SRSF7, SSBP1, SSBP4, SSR1, SSR2, ST3GAL5, ST3GAL6, ST6GAL1, STAG1, STAT2, STAU1, STIM1, STK11IP, STK26, STK3, STK40, STX16, SUGT1, SUN1, SUN2, SUPT20H, SWI5, TAF1D, TAP1, TAPT1, TARS2, TBC1D14, TBC1D17, TBC1D22B, TBCEL, TCERG1, TDP1, TEDC1, TENT2, TERF2, TESK2, TEX10, TFPT, THADA, THAP7, THOC2, THUMPD2, TIA1, TIAL1, TINF2, TJP2, TLK2, TM2D3, TMEM106C, TMEM126B, TMEM131, TMEM183A, TMEM192, TMEM259, TMEM268, TMEM39A, TMEM41B, TMEM87A, TMEM87B, TMEM91, TMEM9B, TMUB2, TNFRSF14, TNIP1, TNIP2, TNRC6A, TONSL, TOP1, TOP3B, TOR1AIP1, TOR1AIP2, TPRA1, TRA2A, TRAPPC10, TRAPPC13, TRAPPC2L, TRAPPC4, TREX2, TRIM26, TRIM4, TRIM8, TRIP12, TSEN54, TSG101, TSPYL2, TTC31, TTF1, TTI1, TTLL3, TUBGCP6, TXNDC17, TXNRD2, U2AF1L4, U2SURP, UBE2G2, UBE2J2, UBE2K, UBE2Q1, UBE2Q2, UBE3A, UBE3B, UBP1, UBR5, UBXN11, UCKL1, UHRF2, ULK3, UNC13B, UNC50, UNK, UPF2, UPF3A, URI1, USF1, USP10, USP8, UTP18, UTP4, VDAC2, VPS35L, VPS9D1, WARS1, WBP1, WDR19, WDR24, WDR41, WDR73, WDR74, WDR83, WDR90, WIPF1, WIPI2, WRAP73, WSB1, WTAP, XBP1, XPNPEP1, XPR1, YBEY, YDJC, YIPF1, YPEL5, YWHAZ, ZBED11, ZBP1, ZBTB38, ZBTB43, ZC3H11A, ZC3H14, ZC3H18, ZC3H6, ZC3H7A, ZCCHC17, ZCCHC9, ZDHHC5, ZDHHC6, ZFAND2B, ZFAND6, ZFC3H1, ZGPAT, ZMYM2, ZMYND11, ZMYND8, ZNF106, ZNF148, ZNF276, ZNF446, ZNF598, ZNF653, ZNF655, ZNF664, ZNF92, ZSCAN25, ZXDC
Column: 41408_2022_759_MOESM9_ESM.xls-Trisomy9-geneSYM
Caption: events were common to all MM subtypes (Fig. 1F, Supplementary Fig. 3, Supplementary Table **2**)  Supplementary Table 2

Genes (890): AAMP, ABCB8, ABCC10, ABCD4, ABCF1, ABCF2, ABHD10, ABHD11, ABHD4, ACAA1, ACAD9, ACP1, ACSL3, ACTN4, ACYP2, ADAM15, ADAM19, ADGRE5, ADIPOR1, ADIPOR2, ADK, ADRM1, AFF1, AGAP2, AGTPBP1, AK2, AKAP12, AKT2, ALG2, ALKBH2, ANAPC16, ANKLE2, ANKMY1, ANKRD10, ANKRD11, ANKRD13D, ANKRD16, ANKRD49, ANKS6, ANKZF1, ANXA2, ANXA5, ANXA7, AP1G2, AP3S2, APLP2, APP, APTX, ARAP1, ARFRP1, ARGLU1, ARHGAP15, ARHGEF1, ARHGEF2, ARHGEF7, ARL1, ARL16, ARMC10, ARPC2, ARRDC1, ASAP1, ASNS, ATF3, ATG16L1, ATG16L2, ATG4D, ATG9A, ATOSA, ATP13A2, ATP13A3, ATRIP, ATXN1, ATXN2L, BACH2, BAHD1, BAZ1A, BAZ2A, BBX, BCAP29, BCCIP, BCL2L11, BCLAF1, BCORL1, BCR, BCS1L, BIN1, BLNK, BLTP2, BORCS8-MEF2B, BRAT1, BRD9, BRF1, BRPF1, BTBD1, BYSL, C14orf93, C1orf159, C1orf50, CAD, CALCOCO1, CAPN12, CAPRIN2, CARD16, CARS1, CASP10, CAST, CC2D1B, CCDC159, CCDC174, CCDC25, CCDC85C, CCDC90B, CCM2, CCNDBP1, CCNL1, CCNQ, CCNT2, CD300A, CD44, CD46, CD79B, CDK10, CDK11A, CDK11B, CDK14, CDK5RAP1, CDK5RAP2, CENPT, CENPU, CEP170, CEP85L, CERS2, CERS5, CES2, CFAP410, CHD8, CHMP7, CHTOP, CHUK, CIAO3, CIRBP, CLASRP, CLDND1, CLINT1, CLK1, CLK4, CLN3, CLPB, CLPTM1L, CMSS1, CNIH1, CNOT1, CNTRL, CNTROB, COASY, COBLL1, COG7, COX15, COX18, COX20, CPEB4, CRACR2B, CREM, CSAD, CSNK1E, CTC1, CTSH, CTU2, CUL2, CUL9, CXXC1, CYTH1, D2HGDH, DALRD3, DCAF1, DCAF8, DCUN1D2, DDB2, DDHD1, DDX11, DDX39B, DDX47, DDX51, DDX55, DDX59, DEDD, DEF8, DENND1B, DENND4B, DGUOK, DHRS13, DHX34, DIP2A, DLG1, DNAAF5, DNAJC1, DNAJC15, DNAJC19, DNM1L, DNM2, DNPEP, DOCK2, DPAGT1, DPH5, DPH7, DPP7, DST, DUSP5, DUT, DVL1, DYRK1A, DZIP3, EAF1, EAF2, EEF1D, EEIG1, EFCAB14, EGLN1, EGLN2, EIF2B5, EIF3B, EIF3G, EIF4A2, EIF4E, EIF4E2, EIF4E3, EIF5A, EIF6, ELAC1, ELAC2, ELK3, ELL2, ELMO2, ELMOD3, ELOVL1, ELP6, EML2, EML3, ENGASE, ENO2, ENTPD6, ENTR1, EPS15L1, ERBIN, ESR1, ESYT1, ETV6, EWSR1, EXOC3, EXOSC8, FAIM, FAM120A, FAM120B, FAM193B, FAM219A, FAM221A, FAM3C, FAM53C, FARP2, FASTK, FBXO4, FBXO7, FDPS, FLAD1, FLNA, FLYWCH1, FMNL1, FNBP4, FOXK2, FOXN2, FRS2, FUS, FYRD1, FZD6, GAK, GALT, GAPVD1, GARRE1, GART, GATAD2A, GBA2, GCN1, GET4, GFM1, GGNBP2, GIGYF2, GIT2, GLCCI1, GLI4, GLMP, GLRX3, GNL2, GOLGA2, GOLGB1, GORASP1, GPBP1, GPBP1L1, GPN3, GRINA, GSAP, GSKIP, GTPBP1, GUK1, HAUS5, HCFC1, HDAC10, HDAC7, HDAC9, HDLBP, HECTD3, HERC1, HGS, HIRA, HM13, HMGN1, HMGXB3, HNRNPH3, HOMER3, HP1BP3, HRAS, HSCB, HSF1, HSPA9, HUWE1, HYI, ID1, IDE, IDH3A, IFI27, IFRD2, IFT27, IGLL5, IKBKB, IKZF1, IKZF3, IL15RA, IL5RA, IL6ST, ILF3, ING4, INO80C, INO80E, INPP5K, INPPL1, INTS13, INTS3, INTS6, IRF3, IRF4, IRF9, ISCA1, ISYNA1, ITIH4, IZUMO4, JAG1, JMJD7-PLA2G4B, KANK1, KANK2, KANSL2, KAT6B, KDM4C, KHDC4, KIAA0319L, KIAA1217, KIF21A, KIF9, KLC1, KLF2, KLHL24, KMT2A, KMT2D, KMT2E, KMT5B, KRIT1, KYAT3, LAMP2, LAMTOR5, LETMD1, LIG3, LIN7B, LLGL2, LMF1, LRCH4, LSM14A, LTAP1, LUC7L2, LUC7L3, LY75-CD302, LY9, LZTFL1, M6PR, MACROH2A1, MAD1L1, MAGOH, MAN2A2, MAN2C1, MAP2K7, MAP3K8, MARCHF6, MARF1, MAST2, MAX, MBD1, MBNL1, MBTPS1, MCM7, MDC1, MED30, MED31, MEF2A, MEF2C, MEI1, MEN1, METTL25B, METTL3, MFF, MFSD1, MGAT1, MICALL1, MIDEAS, MIEF1, MINK1, MIOS, MKKS, MLX, MMS19, MON1B, MORF4L2, MOV10, MPHOSPH9, MPI, MPPE1, MPV17, MPZL1, MRI1, MRPL2, MRPL32, MRPL49, MRPL55, MRTFA, MTERF4, MTG1, MTHFD1L, MTIF3, MTOR, MTX2, MVB12A, MVD, MX1, MXRA8, MYO5A, MYO9B, NAA20, NABP1, NACA, NAGK, NAP1L4, NARS1, NAT9, NCAPD2, NCF4, NCOA7, NCOR2, NDUFS2, NECAB3, NEDD4L, NFATC1, NGLY1, NHERF1, NID2, NIN, NIPA1, NKTR, NLRP1, NME6, NOC4L, NOL8, NPLOC4, NR1H2, NR2C2AP, NR4A1, NT5C, NT5C3A, NT5DC1, NUBP2, NUDT17, NUP133, NUP188, OCIAD2, OGFOD2, ORMDL1, OS9, OSBPL9, OSGEP, OXR1, P2RX4, P2RY10, P4HTM, PABIR2, PABPC4, PAN2, PAN3, PANK4, PAOX, PAQR6, PARP2, PCIF1, PCNX4, PCYT1A, PDCD4, PELI1, PER1, PEX14, PEX19, PEX26, PFAS, PFDN5, PFKL, PFKM, PGAP3, PHF11, PHF14, PHF20L1, PHKG2, PHYKPL, PIAS3, PIDD1, PIGG, PIGO, PIGX, PILRB, PIN4, PIP5K1A, PIP5K1C, PITRM1, PKD1, PLCG1, PLD3, PLSCR1, PMS2, PNPLA6, POFUT2, POLG, POLL, POLR1H, PORCN, POU2F2, PPCDC, PPFIA1, PPHLN1, PPM1K, PPP1R12A, PPP1R12C, PPP1R13B, PPP1R35, PPP1R7, PPP2R2D, PPP2R5C, PPP3CC, PPP4R2, PPRC1, PQBP1, PRDM2, PREP, PRKAG1, PRKAR1A, PRKCD, PRMT7, PRP4K, PRPF31, PRPF40A, PRR14, PRRC2A, PRRC2B, PRXL2C, PSD4, PSMB9, PSMC1, PSMD13, PSMD5, PTCD3, PTK2B, PTMA, PTS, PUM1, PUM2, PYROXD1, RAB24, RAB28, RAB30, RAB35, RAB5IF, RAB6A, RAB8B, RABGEF1, RABGGTB, RAI1, RALGDS, RALGPS1, RANBP3, RAP1B, RARA, RASSF7, RBM10, RBM25, RBM39, RBM5, RBM6, RCBTB2, RCOR3, RCSD1, REPIN1, RESF1, RETSAT, REV3L, REXO1, RFX1, RGS3, RHOF, RHOT2, RIC1, RLIG1, RMDN1, RMP64, RNF121, RNF123, RNF14, RNF145, RNF181, RNF216, RNF34, RNF38, RNH1, RPL18A, RPL9, RPLP0, RPP30, RPS15, RPS24, RPS6KA1, RPS7, RRAS, RREB1, RSRC2, RTN3, RUVBL1, RWDD1, RXRB, RYK, SAP130, SAP30BP, SAT1, SCAF11, SCAMP5, SCYL2, SEC24B, SEC61A1, SECISBP2, SENP5, SENP7, SFI1, SGSM2, SIN3A, SIRAL2, SIRT5, SKP1, SLAMF1, SLAMF7, SLC12A4, SLC20A1, SLC25A10, SLC25A26, SLC26A6, SLC2A11, SLC30A5, SLC33A1, SLC35A3, SLC43A2, SLC5A6, SLC66A2, SLC71A1, SLC75A1, SLX9, SMARCB1, SMARCC2, SMARCD1, SMC4, SMG6, SMIM7, SNAP23, SNAP47, SNAPC3, SNRNP70, SNRPE, SNW1, SNX29, SOD2, SON, SOS1, SP140L, SPAG4, SPCS2, SPNS1, SPOPL, SREK1IP1, SRSF11, SRSF4, SRSF7, SSBP1, SSBP4, SSH2, SSR1, SSR2, ST3GAL5, ST3GAL6, ST6GAL1, STAG1, STAT2, STAU1, STIM1, STK11IP, STK26, STK3, STK40, STRN3, SUGT1, SUN1, SUN2, SUPT20H, SWI5, TAF1D, TAP1, TAPT1, TARS2, TBC1D14, TBC1D17, TBC1D22B, TBCEL, TDP1, TEDC1, TENT2, TERF2, TESK2, TEX10, TFPT, THAP7, THOC2, THUMPD2, TIA1, TIAL1, TINF2, TLK2, TM2D3, TMEM106B, TMEM106C, TMEM126B, TMEM131, TMEM183A, TMEM192, TMEM259, TMEM268, TMEM39A, TMEM41B, TMEM87A, TMEM87B, TMEM91, TMEM9B, TMUB2, TNFRSF14, TNIP1, TNIP2, TNRC6A, TONSL, TOP1, TOP1MT, TOP3B, TOR1AIP1, TOR1AIP2, TPRA1, TRA2A, TRAPPC10, TRAPPC2L, TRAPPC4, TREX2, TRIM26, TRIM4, TRIM8, TRPV2, TSEN54, TSG101, TSPAN4, TSPYL2, TTC31, TTF1, TTI1, TTLL3, TTLL7, TUBGCP6, TXNDC17, TXNRD2, U2AF1L4, U2SURP, UBA3, UBAP2, UBE2F, UBE2G2, UBE2J2, UBE2K, UBE2Q1, UBE2Q2, UBE3A, UBP1, UBR4, UBR5, UBXN11, UBXN4, UCKL1, UGGT1, UHRF2, ULK3, UNC45A, UNC50, UNK, UNKL, UPF2, UPF3A, URGCP, URI1, USF1, USP10, USP47, USP8, UTP18, UTP4, VDAC2, VPS35L, VPS9D1, WARS1, WBP1, WDR18, WDR19, WDR24, WDR41, WDR73, WDR74, WDR83, WDR90, WIPF1, WIPI2, WRAP73, WSB1, WTAP, XBP1, XPNPEP1, XPO1, YBEY, YDJC, YIPF1, YPEL5, YWHAZ, ZBP1, ZBTB38, ZBTB43, ZC3H11A, ZC3H14, ZC3H18, ZC3H6, ZC3H7A, ZCCHC9, ZDHHC5, ZDHHC6, ZFAND2B, ZFAND6, ZFC3H1, ZGPAT, ZMYM2, ZMYND8, ZNF106, ZNF148, ZNF195, ZNF276, ZNF446, ZNF517, ZNF653, ZNF655, ZNF664, ZNF780A, ZNF92, ZSCAN25, ZXDC
Column: 41408_2022_759_MOESM9_ESM.xls-Trisomy15-geneSYM
Caption: events were common to all MM subtypes (Fig. 1F, Supplementary Fig. 3, Supplementary Table **2**)  Supplementary Table 2

Paper: PMC9763261 (part 4 of 4)
